Paper: PMC5687339
Source: Rummagene, which extracts columns of genes from supplementary tables. Genes are given as human symbols even where the study used another organism, and not in the table's order.

Column: kepi-12-08-1341026.nxml--Gene
Caption: demonstrated significant associations between i neighborhood and methylation, and ii) methylation and gene expression (**Table 6**)  Directions of effect for site types that demonstrated significant associations between 1) neighborhood and methylation, and 2) methylation and gene expression (n = 1,226)FKBP5CD1DF8KLRG1NLRP12
Genes (5): FKBP5, F8, KLRG1, CD1D, NLRP12
